Paper: PMC11502753 (part 1 of 2)
Gene lists read by software from the paper's tables and supplementary files (Rummagene). Names were converted to human gene symbols, whatever the organism studied; row order is not kept.

Column: 41467_2024_53330_MOESM7_ESM.xlsx-Sheet1-Down-regulated_in_H1792_shPCLAF_vs_shCon
Genes (87): ADAMTS6, ANLN, ARHGAP11A, ASPM, ATAD2, ATAD5, BLM, BRCA1, BRCA2, BRIP1, BUB1, BUB1B, CCNA2, CENPE, CENPF, CENPI, CENPU, CEP128, CEP152, CEP295, CEP55, CKAP2L, CLSPN, DEPDC1, DIAPH3, DLGAP5, DNA2, DSCC1, DTL, ECT2, ERCC6L, ESCO2, ESM1, EXO1, FAM111B, FANCB, FANCD2, FANCI, FANCM, FBXO43, GEN1, GPR19, HELLS, HMMR, KIF11, KIF14, KIF15, KIF18A, KIF20A, KIF20B, KIF23, KNL1, KNTC1, MCM10, MCM8, MIS18BP1, MKI67, MNS1, NAV3, NCAPG, NDC80, NEIL3, NEK2, NUF2, NUSAP1, PBK, PCLAF, PLK4, POLQ, RAD51AP1, RRM2, SGO2, SHCBP1, SKA3, SMC2, SMC4, SPAG5, SPC25, SPDL1, STIL, TEX15, TOP2A, TTK, WDHD1, XRCC2, ZNF367, ZWILCH

Column: 41467_2024_53330_MOESM11_ESM.xlsx-Sheet1-DREAM_target_genes
Genes (965): AAAS, AARS1, ABCB10, ABCE1, ABHD10, ABHD2, ACACA, ACD, ACP1, ACTL6A, AEN, AFG2A, AFMID, AGPAT5, AHCTF1, AHI1, AK2, ALG10, ALMS1, AMD1, ANAPC1, ANKRA2, ANKRD17, ANLN, ANP32E, AP2B1, APOBEC3B, ARHGAP11A, ARHGAP11B, ARHGAP19, ARHGEF39, ARID2, ARL13B, ARL6IP1, ARL6IP6, ARRB2, ARRDC3, ASF1B, ASPM, ASXL1, ATAD2, ATAD3A, ATAD3B, ATAD5, ATF2, ATF4, ATF7IP, ATP23, AUNIP, AURKA, AURKB, AZIN1, BARD1, BAZ1B, BCAR3, BCL2L12, BCLAF1, BCS1L, BHLHE40, BIRC5, BIRC6, BLM, BMPR1A, BORA, BRCA1, BRCA2, BRD8, BRIP1, BRIX1, BTG1, BUB1, BUB1B, BUB3, BYSL, C18orf54, C1orf174, C2orf69, C4orf46, C5orf24, C5orf34, C9orf40, CACYBP, CAD, CAND1, CARHSP1, CASP2, CASP8AP2, CBX3, CBX5, CCDC14, CCDC15, CCDC150, CCDC18, CCDC34, CCDC77, CCHCR1, CCNA2, CCNB1, CCNB2, CCNE1, CCNF, CCSAP, CCT5, CDC20, CDC25A, CDC25B, CDC25C, CDC42EP4, CDC45, CDC6, CDC7, CDCA2, CDCA3, CDCA4, CDCA5, CDCA7, CDCA7L, CDCA8, CDK1, CDK2, CDK4, CDK5RAP2, CDKAL1, CDKN2C, CDKN2D, CDKN3, CDR2, CDT1, CENPA, CENPC, CENPE, CENPF, CENPH, CENPK, CENPL, CENPM, CENPN, CENPO, CENPP, CENPQ, CENPS, CENPU, CENPW, CEP135, CEP152, CEP192, CEP20, CEP295, CEP55, CEP57, CEP57L1, CEP72, CEP78, CEP83, CEP85, CEP97, CFLAR, CHAF1A, CHCHD3, CHEK1, CHEK2, CHRAC1, CHTF18, CIP2A, CISD2, CIT, CKAP2, CKAP2L, CKAP5, CKLF, CKS1B, CKS2, CLIC4, CLN6, CLSPN, CMC2, CMSS1, CNOT1, CNOT9, CNTROB, COQ7, COX20, CPAP, CREBZF, CRYBG1, CSE1L, CTCF, CTDSPL2, CUL3, CWC27, CWF19L1, CYP51A1, DARS2, DBF4, DBF4B, DBP, DCAF1, DCAF15, DCAF16, DCK, DCLRE1A, DCLRE1B, DCLRE1C, DCP2, DCPS, DDIAS, DDX10, DDX11, DDX20, DDX21, DDX39A, DDX46, DEK, DEPDC1, DEPDC1B, DGCR8, DHFR, DHTKD1, DHX15, DIAPH3, DLGAP5, DNA2, DNAJC9, DNMT1, DNMT3B, DOLPP1, DPYSL2, DR1, DSCC1, DSN1, DTL, DTYMK, DUT, DYRK1A, DZIP3, E2F1, E2F2, E2F7, E2F8, EAF2, EBAG9, EBP, ECT2, EFHC1, EHBP1, EIF2AK3, EIF3A, EIF3B, EIF4E, ELP5, EME1, EMG1, ERCC6L, ERI1, ESCO2, ESPL1, ETV5, EWSR1, EXO1, EXOC4, EXOSC2, EXOSC3, EXOSC5, EXOSC8, EXOSC9, EZH2, FAAP24, FAF1, FAM110A, FAM111A, FAM111B, FAM161A, FAM76B, FANCA, FANCB, FANCC, FANCD2, FANCE, FANCG, FANCI, FANCL, FANCM, FAR1, FASTKD4, FBXL20, FBXO4, FBXO5, FEN1, FIGN, FIGNL1, FIRRM, FKBP5, FKBP7, FKBPL, FN3KRP, FNBP4, FOXM1, FOXRED1, FRAT2, FUS, FZR1, G2E3, G3BP1, GABPB1, GABPB2, GADD45A, GARS1, GART, GAS2L3, GATAD2A, GEN1, GGCT, GGH, GINS1, GINS2, GINS3, GINS4, GMNN, GNL3, GPATCH11, GPATCH4, GPD2, GPR137C, GPR180, GPR19, GPSM2, GRK6, GRPEL2, GRWD1, GSTCD, GTF3C2, GTPBP2, GTPBP3, GTSE1, H1-2, H1-3, H1-5, H2AC11, H2AC12, H2AC13, H2AC14, H2AC15, H2AC16, H2AC17, H2AC20, H2AC21, H2AC25, H2AC4, H2AC6, H2AC7, H2AC8, H2AX, H2AZ1, H2AZ2, H2BC10, H2BC13, H2BC14, H2BC17, H2BC21, H2BC4, H2BC6, H2BC7, H2BC9, H3C10, H3C12, H3C13, H3C15, H3C2, H3C3, H3C4, H3C7, H3C8, H4C1, H4C13, H4C3, H4C4, H4C5, H4C8, H4C9, HACD2, HADH, HASPIN, HAT1, HAUS1, HAUS2, HAUS3, HAUS4, HAUS5, HAUS6, HAUS7, HAUS8, HCFC1, HDGF, HEATR1, HELLS, HINT3, HIRIP3, HJURP, HLTF, HMBS, HMGB1, HMGB2, HMGB3, HMGN2, HMGXB4, HMMR, HNRNPA0, HNRNPA1, HNRNPA2B1, HNRNPA3, HNRNPAB, HNRNPD, HNRNPDL, HNRNPF, HNRNPH1, HNRNPH3, HNRNPR, HNRNPU, HROB, HS2ST1, HSP90AA1, HSPA8, HSPA9, HSPD1, HSPE1, HYLS1, IFIH1, IFNAR1, IFRD1, IFRD2, IFT25, IFT80, ILF3, INCENP, ING1, INIP, INTS7, IPO11, IQCB1, IQGAP3, ITGB3BP, JADE1, JPT1, JUND, KAT7, KATNA1, KCTD9, KDM1A, KHDRBS1, KHK, KHSRP, KIF11, KIF14, KIF15, KIF18A, KIF18B, KIF20A, KIF20B, KIF22, KIF23, KIF24, KIF2A, KIF2C, KIF4A, KIFC1, KLHDC4, KLHL23, KMT5A, KNL1, KNOP1, KNSTRN, KNTC1, KPNA2, KPNA3, KPNB1, L3MBTL2, LARP7, LAS1L, LBR, LCMT2, LCORL, LDAH, LDLR, LIAS, LIN52, LIN54, LIN9, LMNB1, LNPK, LONP1, LRR1, LRRC45, LRRCC1, LSM3, LSM4, LSM5, LYRM7, MACIR, MAD2L1, MAGOHB, MARCKS, MARS1, MASTL, MAT2A, MAZ, MCM10, MCM2, MCM3, MCM4, MCM5, MCM6, MCM7, MCM8, MDC1, MED30, MEIS2, MELK, METTL16, METTL2B, METTL4, MIIP, MIS12, MIS18A, MIS18BP1, MKI67, MMS22L, MND1, MNS1, MPHOSPH9, MRE11, MRPL17, MRPL3, MRPS18B, MRTO4, MSH2, MSH3, MSH6, MTBP, MTF2, MTFR2, MTHFD1, MTRFR, MUTYH, MXD3, MYADM, MYBL1, MYBL2, MYC, MYO19, MZT1, NAA15, NAP1L1, NAPEPLD, NASP, NCAPD2, NCAPD3, NCAPG, NCAPG2, NCAPH, NCAPH2, NCBP1, NCOA5, NDC1, NDC80, NEDD1, NEIL3, NEK2, NEMP1, NET1, NF2, NFATC2IP, NIF3L1, NIPBL, NOC3L, NOLC1, NOP58, NOTCH2, NPAT, NRGN, NSD2, NSMCE4A, NT5C3A, NTAQ1, NUCKS1, NUDC, NUDCD2, NUDT1, NUF2, NUFIP2, NUP107, NUP153, NUP155, NUP160, NUP205, NUP35, NUP43, NUP50, NUP54, NUP58, NUP62, NUP85, NUP88, NUP93, NUP98, NUSAP1, NXT1, OARD1, OBI1, ODF2, OIP5, OPA1, ORC1, ORC2, ORC3, ORC6, OXNAD1, PAFAH1B3, PAICS, PALB2, PARP2, PARPBP, PASK, PATL1, PBK, PBRM1, PBX3, PCF11, PCLAF, PCNA, PCNT, PDS5B, PEX3, PFAS, PGAP2, PGP, PHF19, PHTF2, PIF1, PIGA, PIGK, PIGW, PIM1, PIMREG, PKMYT1, PKNOX1, PKP4, PLK1, PLK4, PLSCR1, PMAIP1, PMF1, PNN, PNRC2, POC1A, POC5, POLA1, POLA2, POLD1, POLD2, POLD3, POLE, POLE2, POLE3, POLQ, POLR1E, POLR1F, POLR3K, POP7, POU2F1, PPAN-P2RY11, PPAT, PPIH, PPP1R10, PPP3CB, PPP3R1, PRC1, PRIM1, PRIM2, PRIMPOL, PRKAA1, PRKDC, PRPF4, PRR11, PSIP1, PSMC3IP, PSRC1, PTBP1, PTBP2, PTGES3, PTTG1, PYCR3, R3HDM1, RAB8A, RACGAP1, RAD1, RAD18, RAD21, RAD23A, RAD23B, RAD51, RAD51AP1, RAD51B, RAD51C, RAD54B, RAD54L, RAD9A, RANBP1, RANGAP1, RAPGEF6, RASSF1, RBBP4, RBBP6, RBL1, RBM8A, RCC1, RDM1, RDX, RECQL4, REEP4, RFC1, RFC2, RFC3, RFC4, RFC5, RFT1, RFWD3, RHEB, RHNO1, RIF1, RMI1, RMI2, RMND1, RNASEH2A, RNASEH2B, RNF2, RNF26, RNPC3, RNPS1, RPA2, RPIA, RPL22L1, RPL39L, RPS6KA5, RRM1, RRM2, RRP9, RSBN1, RSRC1, RTKN2, RTTN, RUMY4, RUNX1, SAAL1, SACK1D, SAE1, SAP30, SAPCD2, SASS6, SAXO6, SCLT1, SEC14L1, SEC22C, SENP1, SERTAD3, SF3B3, SFPQ, SFR1, SGO1, SGO2, SHCBP1, SHMT2, SIN3A, SIVA1, SKA1, SKA2, SKA3, SKP2, SLBP, SLC16A1, SLC1A4, SLC1A5, SLC25A19, SLC25A36, SLC25A40, SLC29A1, SLC38A1, SLC3A2, SLF1, SLF2, SLFN11, SMARCA5, SMARCC1, SMC1A, SMC2, SMC3, SMC4, SMC5, SMC6, SMCHD1, SMIM14, SMNDC1, SMPD4, SNRNP25, SNRNP40, SNRPA, SNRPB, SNRPD1, SP1, SP4, SPAG5, SPAG9, SPATS2, SPC24, SPC25, SPDL1, SRRM1, SRSF1, SRSF10, SRSF2, SRSF3, SRSF7, SS18, SSBP2, SSRP1, STAG1, STAT1, STIL, STIP1, STK17B, STMN1, SUPT16H, SUV39H1, SUV39H2, SUZ12, SYNCRIP, TACC3, TAF1A, TAF5, TARS1, TBC1D31, TCEA1, TCERG1, TCF19, TCOF1, TCP1, TCTN2, TDP1, TEDC1, TEDC2, TEX30, TFAP4, TFDP1, THAP12, THEM4, THOC1, THRAP3, TICRR, TIMELESS, TIPIN, TK1, TMEM109, TMEM138, TMEM18, TMEM209, TMEM39B, TMEM97, TMPO, TMX1, TNPO2, TNPO3, TOB2, TOE1, TOMM40, TONSL, TOP1, TOP2A, TOP3A, TOPBP1, TOR1AIP1, TP53INP1, TPX2, TRA2B, TRAIP, TRIM37, TRIM45, TRIM59, TRIP13, TROAP, TSEN15, TTF1, TTF2, TTI1, TTK, TTLL4, TUBA1C, TUBB, TUBD1, TUBG1, TXNDC12, UACA, UBE2C, UBE2D3, UBE2R2, UBE2S, UBE2T, UBR7, UCHL5, UHRF1, UNG, USP1, USP28, USP37, USP39, USP53, UTP15, UTP4, VPS26C, VRK1, WBP11, WDHD1, WDR4, WDR46, WDR62, WDR76, WEE1, WRAP53, WRN, XRCC1, XRCC2, XRCC3, XRCC4, XTBD1, YEATS4, ZBTB14, ZGRF1, ZMYM1, ZMYND19, ZNF100, ZNF107, ZNF138, ZNF146, ZNF184, ZNF207, ZNF24, ZNF267, ZNF273, ZNF367, ZNF45, ZNF473, ZNF518A, ZNF530, ZNF551, ZNF587, ZNF680, ZNF684, ZNF695, ZNF714, ZNF724, ZNF85, ZNF92, ZNFX1, ZRANB3, ZW10, ZWILCH, ZWINT

Column: 41467_2024_53330_MOESM11_ESM.xlsx-Sheet1-Myc_target_genes
Genes (128): AIMP2, AKAP1, APEX1, BAX, BCAT1, CAD, CBX3, CCKBR, CCNB1, CCND2, CCT5, CDC25A, CDC25C, CDK4, CEBPZ, CKS2, CSTB, CTSC, DBI, DDX10, DDX18, DDX5, DKC1, DPY30, E2F1, E2F3, EIF2S1, EIF3C, EIF4A1, EIF4B, EIF4E, EMP1, ENO1, EXOSC8, FASN, FOSL1, FXN, GAPDH, GNL3, H2AZ1, HMGA1, HNRNPA1, HNRNPA2B1, HSPA4, HSPA8, HSPA9, HSPD1, HSPE1, ID2, IMPA2, IRF9, LDHA, LTA4H, MAT2A, METTL1, MGST1, MRTO4, MSH2, MTHFD1, MYCT1, NAP1L1, NBN, NME1, NME2, NPM1, NRAS, NUCLEOLIN, NUP155, ODC1, PA2G4, PAX3, PCNA, PHB1, PINK1, POLD2, PPAT, PPIA, PPID, PRDX3, PREP, PRPS2, PSMB1, PSMG1, PTMA, PYCR1, RCC1, RFC2, RIOX2, RPL10, RPL13, RPL19, RPL22, RPL26, RPL27, RPL27A, RPL3, RPL32, RPL5, RPL9, RPS13, RPS16, RPS17, RPS19, RPS20, RPS5, RPS6KA2, SHMT1, SLC25A3, SLC39A6, SMN1, SNRPB, SNRPD3, SRM, SRSF1, SRSF2, SRSF7, SURF6, TERT, TFRC, TK1, TOP1, TP53, TXN, TYMS, UBE2C, UCHL1, UXT, YBX3

Column: 41467_2024_53330_MOESM11_ESM.xlsx-Sheet1-SMAD3_target_genes_A549
Genes (454): ACAA2, ACACA, ACLY, ACTN1, ACYP2, ADH1B, ADM2, ADPRHL1, AJUBA, ALDH3A2, ALG9, ANK2, ANKRD10, ANKRD2, ANXA2, ANXA5, AP5S1, APIP, ARF6, ARHGAP11A, ARHGAP5, ARL4A, ARL4C, ARPC5L, ART1, ART5, ATAD2, ATF3, ATF7, AVPI1, AXL, B4GALNT2, BAIAP2L1, BCL3, BCL9L, BEST3, BICD1, BLOC1S2, BRAT1, BRF2, BRWD1, C19orf33, C9orf43, CA3, CALM2, CALR, CAMTA1, CARD14, CATSPER2, CBX8, CCDC9, CCN2, CCND1, CCNK, CCPG1, CD63, CDK14, CDK7, CENPN, CEP89, CEP95, CER1, CFAP68, CHRNB2, CIB1, CIPC, CIT, CLBA1, CLC, COL7A1, COQ8B, COTL1, COX18, CRB3, CS, CSAD, CSDC2, CSN2, CSRNP1, CTCF, CTDSP2, CTDSPL2, CTNNA1, CTPS1, CXADR, CYP2C19, DAB2, DAND5, DAP3, DBP, DBT, DDT, DDX39A, DDX5, DENR, DGCR6, DHRS12, DHRS4L2, DHRS7B, DHX38, DIAPH2, DLX3, DLX4, DMTF1, DNAAF2, DNAJB11, DNAJB2, DOCK7, DSTN, DUSP1, DYNC2I2, DYNLL1, DYNLT1, EEF2K, EIF6, ELANE, ENO3, EPB41L1, EPS8, ETHE1, EWSR1, FADS2, FAH, FAM177A1, FARSA, FASTKD2, FBXO17, FCHO2, FGB, FILIP1, FOXA2, FSHB, FZD1, GALNT10, GALNT7, GAS2L3, GATA6, GCC2, GCLM, GEMIN8, GIPC1, GIPR, GNL2, GPLD1, GPR39, GRIN2D, GSE1, GSS, GSTP1, GSTT2, GTF2B, GTF3C2, H2AZ2, H3-3B, HAVCR2, HERPUD2, HIBCH, HIP1R, HLTF, HNRNPK, HNRNPUL1, HSPA2, HTR1F, HTRA4, IFI44, IL11, IL31RA, IL6R, INTS4, IQCE, IRF2BPL, ISCA2, ITGA3, ITGAV, ITGB1, ITGB6, ITPKC, ITPRID1, IZUMO4, JPH2, KANK2, KCNN4, KCTD15, KDELR1, KDM3A, KDM4A, KIF21A, KIFC2, KLC1, KLC4, KLF10, KLF13, KMT2E, KPNA1, KPNA4, LBR, LDHA, LDOC1, LENG8, LENG9, LIF, LNX2, LPAR5, LRCH1, LTBP3, LUC7L2, MAF1, MAN1B1, MAP2K1, MAP3K3, MAP3K4, MAP3K8, MCM6, MDFI, MDH1B, ME1, MEAK7, MEF2A, MEP1A, MET, METTL2B, MEX3B, MIDEAS, MMADHC, MMP12, MOB3A, MRC2, MRPL39, MTERF2, MTFP1, MTUS1, MUC1, MUS81, MYEF2, MYO1D, MYOG, MYORG, MZT2B, NAB2, NANP, NEBL, NEMP1, NHS, NIBAN2, NIFK, NME1, NOTCH2, NPC2, NPY1R, NQO1, NR6A1, NREP, NRL, NUBP2, NUTF2, NXNL2, OR10W1, OR4K17, OR5I1, OR6C2, OR8H3, OSBPL1A, OSTC, P2RY2, P4HA3, PAFAH1B2, PAK6, PALLD, PALS1, PARP16, PC, PCBP2, PDE3A, PDE7B, PDHX, PEX26, PFKFB3, PFN1, PGM2L1, PGS1, PHEX, PHKA2, PHLDA2, PICALM, PIM3, PIN4, PINX1, PLA2G7, PLAUR, PLEK2, PLEKHG3, PLK3, PLS3, PNKD, PNMA1, PNRC1, POLD4, POLE3, POLG, POLR1D, POLR3B, PON2, PPIL2, PPM1B, PPP1R11, PPP1R13L, PPP1R14A, PPP2R2D, PPP2R3C, PRCC, PRCP, PRKAB2, PRKAR1A, PSMA1, PSMD13, PTGS2, PTK2B, PVR, PYGL, QPCT, R3HDML, RAB11FIP3, RAB3IL1, RAB40C, RABGAP1, RARA, RBM25, RBM7, RBMS2, RCOR3, RDH13, REEP3, RELA, RFT1, RFX1, RGS13, RGS20, RHBDD3, RHPN2, RNF19A, RNPS1, RPH3AL, RRAS, RSF1, RSPH14, RTN3, RTP3, RUSC2, S100A2, S1PR4, SELENOM, SELENOP, SEMA4B, SERPINE1, SETD3, SF3B2, SFTPD, SH2D4A, SH3BGR, SH3TC1, SHOC2, SIRT1, SIRT3, SKA2, SLC12A4, SLC16A1, SLC1A4, SLC20A1, SLC25A23, SLC25A28, SLC7A5, SLCO1B3, SMAD3, SMAD6, SMAD7, SMPD4, SMURF2, SNX12, SNX5, SOCS5, SOX1, SPECC1, SPIN1, SPINT2, SPRED1, SPSB3, SRXN1, SSR3, STXBP1, STYX, SULT2B1, SYTL3, TAB2, TAGLN, TAGLN2, TBCCD1, TEC, TEDC1, TENM1, TFB2M, TGFB1, THAP8, TIGAR, TINAGL1, TIPARP, TLNRD1, TMEM132A, TMEM190, TNIP1, TNMD, TPCN1, TPSG1, TPTE2, TRDN, TRIB1, TRIM16, TRIM31, TRPM7, TSC22D3, TSKU, TSPEAR, TUT4, TXK, TXN, UBE2Q1, UPP1, USP3, USP32, UTRN, UVRAG, VAPB, VASP, VCPIP1, VDAC1, VWA2, WDR19, WDR53, WDR55, WDR62, WNT9A, XRCC2, YY1AP1, ZBTB1, ZBTB25, ZBTB45, ZFTRAF1, ZNF155, ZNF219, ZNF223, ZNF34, ZNF384, ZNF575, ZNF740, ZYX
